Gene lists read by software from the paper's tables and supplementary files (Rummagene). Names were converted to human gene symbols, whatever the organism studied; row order is not kept.

Genes (64): PTEN, MSH2, RET, FANCA, NBN, CDKN2A, FANCF, FLCN, SDHD, VHL, BRCA2, ALK, STK11, SDHB, XRCC2, MEN1, BRIP1, FH, KRAS, TP53, CDK4, APC, RAD51D, FANCB, MLH1, PALLD, EPCAM, PRSS1, HOXB13, BLM, MUTYH, BAP1, MET, BMPR1A, SMAD4, MSH6, MRE11, BRD2, PRKAR1A, PMS2, LIG4, FANCL, BRCA1, SPINK1, FANCE, RAD50, RAD51, GSTP1, RAD51C, NF1, ATM, FANCG, FANCD2, SDHC, FANCI, CHEK2, ATR, PALB2, ABRAXAS1, BARD1, FANCC, CDH1, RB1, SLX4
Column: crt-2019-559.nxml--Gene
Caption: RAD51D, RB1, RET, SDHB, SDHC, SDHD, SLX4, SMAD4, SPINK1, STK11, TP53, VHL, and XRCC2 (**Table 1**)  Hereditary cancer-predisposing genes in the multiple-gene panel testALKAPCATMATRBAP1BARD1BLMBMPR1ABRCA1BRCA2BRIP1CDH1CDK4CDKN2ACHEK2EPCAMFAM175AFANCAFANCBFANCCFANCD2FANCEFANCFFANCGFANCIFANCLFHFLCNGSTP1HOXB13KRASLIG4MEN1METMLH1MRE11AMSH2MSH6MUTYHNATNBNNF1PALB2PALLDPMS2PRKAR1APRSS1PTENRAD50RAD51RAD51CRAD51DRB1RETSDHBSDHCSDHDSLX4SMAD4SPINK1STK11TP53VHLXRCC2

Paper: PMC7373875
